Gene lists read by software from the paper's tables and supplementary files (Rummagene). Names were converted to human gene symbols, whatever the organism studied; row order is not kept.

Genes (447): ABCC3, ABHD2, ABRACL, ACHE, ADD2, ADORA3, AHSP, AIF1, AKAP13, AKR1C3, ALAS1, ALAS2, ALDH1A2, ALOX5AP, ANAPC11, ANGPT1, ANLN, ANTXR2, ANXA1, ANXA2, AP1S2, AQP2, AREG, ARHGAP25, ARHGAP30, ARID5B, ARMH1, ARPC1B, ARV1, ATP2A3, ATP5MC1, AXL, B3GALT4, BHLHE40, BIN1, BIRC5, BLVRB, BTG3, BUB1B, BZW2, C16orf54, C1QA, C1QC, C1orf162, C3AR1, C5AR1, CA1, CA2, CA3, CAPG, CATSPER1, CBFB, CCDC169, CCL1, CCL17, CCL2, CCL23, CCL3, CCL3L3, CCL4, CCNA1, CCNA2, CCNB2, CCND1, CD14, CD276, CD300A, CD300LF, CD33, CD38, CD44, CD52, CD69, CD9, CDC20, CDC42EP3, CDC45, CDC6, CDCA2, CDCA3, CDCA5, CDCP1, CDK1, CDKN3, CELA2A, CELA2B, CENPF, CENPH, CENPK, CENPM, CENPU, CENPW, CENPX, CFP, CHI3L2, CHMP2B, CHTF18, CITED1, CKAP2L, CKS1B, CKS2, CLC, CLCN4, CLU, CMTM5, CNOT10, COCH, COQ2, CORO1A, CPOX, CR1L, CSF1, CSF2, CST7, CSTPP1, CTNNAL1, CTSC, CXCL8, CXCR4, CYBA, CYP1B1, CYTIP, DAB2, DAPK1, DDX39A, DEGS2, DENND1C, DEPDC1B, DERL3, DHFR, DNAJA4, DNAJC9, DNMT1, DSN1, DTL, DTYMK, DUOX2, DUOXA2, DUSP6, ECM1, ENPP5, EPB42, EPHB6, ESCO2, ESPN, ETHE1, EVI2A, EVI2B, EXO1, F2RL2, FAM178B, FANCA, FANCI, FARSB, FCER1A, FCGR2B, FCRLA, FECH, FEN1, FPR1, FTH1, FYB1, GAL, GBE1, GBP5, GCLM, GCNT1, GFI1B, GGH, GINS2, GMNN, GNG8, GOLPH3, GP6, GPNMB, GPR183, GPR65, GRAMD2B, GSN, GYPA, GYPB, GYPE, GZMB, H2AC14, H2AZ1, H4C3, HAUS8, HAVCR2, HBD, HBG2, HDC, HEBP1, HES6, HEY1, HGD, HIGD1A, HJURP, HLA-DMB, HMBS, HMGB2, HPCAL1, HPGDS, HPRT1, HSH2D, HSP90AA1, HSPA1A, HSPA1B, HSPD1, HYAL3, IDH2, IFI27, IGFBP4, IGFBP5, IL17RB, IL1B, IL1RN, IL2RA, IL2RG, IL33R, IL3RA, IL7R, ISOC1, ITGB2, ITGB7, JAML, KCNAB2, KCNH2, KIF20A, KIF22, KIF2C, KIFC1, KLF1, KLHL18, LAT2, LCP1, LGALS1, LIG1, LILRA2, LPAR6, LPXN, LSP1, LTB, LYRM7, LYZ, MAD2L1, MBOAT2, MCM10, MCM2, MCM4, MCM5, MCM7, MDH1, MED8, MIMS2, MMP19, MND1, MPZL2, MRC1, MRM1, MYO1D, MYO1G, MZT1, NAALADL1, NAPRT, NCR3, NQO1, NTS, NUP35, OAT, OR14L1, ORC6, P2RX1, P2RY8, PADI4, PBK, PCLAF, PDHA1, PDLIM4, PECAM1, PF4, PHLDA1, PHLDA2, PINLYP, PITHD1, PKMYT1, PLA2G7, PLAUR, PLEK, PLP2, PLPP1, PLPP4, PNMT, POLD1, POLE2, PORCN, PPBP, PPFIBP1, PPP1R18, PRC1, PRDX2, PRPS1, PRR13, PRR9, PRRT1, PTMS, PTPN1, PTPN22, PTPRE, PTTG1, PYCARD, PYCR1, RAB27B, RAB31, RAB33A, RAB37, RAD23A, RAD51AP1, RAMP1, RAN, RCAN1, RCSD1, REXO2, RFC3, RFC4, RGS14, RGS18, RHAG, RHCE, RHD, RHOH, RIC8A, RIDA, RIPOR2, RMDN3, RNASET2, ROGDI, RPA2, RPA3, RPS6KL1, RRM1, RRM2, RUMY1, RUMY2, S100A10, S100A8, SACK1D, SASH3, SCPEP1, SDC2, SEPTIN10, SEPTIN5, SERPINB8, SERPINE1, SH2D2A, SH3GLB1, SIGLEC12, SIGLEC6, SKA3, SKP2, SLA, SLA2, SLC16A3, SLC1A5, SLC20A1, SLC22A17, SLC25A37, SLC29A1, SLC37A2, SLC37A4, SLC39A8, SLC4A1, SLC66A3, SLC7A8, SMC4, SMIM3, SNX20, SPAG5, SPC24, SPC25, SPINK4, SPINT1, SPOCK1, SPP1, SPR, SPTAN1, SPTB, SRA1, SRGN, SRI, SSH2, ST6GAL1, STAP1, STAT4, STMN1, SYTL3, TAC3, TBC1D10C, TBXAS1, TFRC, TGFBR3L, THBS1, TIMP3, TK1, TM4SF1, TMEM14B, TMEM14C, TMEM150A, TMEM158, TMEM164, TMEM179B, TMSB10, TMX4, TNFRSF18, TNFRSF4, TNFSF10, TNNT1, TPM4, TPX2, TRAF3IP3, TRIM10, TRIM15, TRIP13, TROAP, TRPV2, TTC27, TUBA1B, TUBB4B, TYMS, TYROBP, UBAC1, UBASH3B, UBE2C, UBE2T, UNG, UROS, VAMP4, VAMP5, VASH1, VEPH1, VIM, VSIR, WDHD1, WDR4, WDR76, XK, YES1, ZYX
Column: Table_5.XLSX-CD36_DEGs-Ensembl_ID
Caption: and 282 genes were down- and up-regulated by SRA knockdown, respectively (Figure 5 and **Supplementary Table S5**)  Click here for additional data file

Genes (447): ABCC3, ABHD2, ABRACL, ACHE, ADD2, ADORA3, AHSP, AIF1, AKAP13, AKR1C3, ALAS1, ALAS2, ALDH1A2, ALOX5AP, ANAPC11, ANGPT1, ANLN, ANTXR2, ANXA1, ANXA2, AP1S2, AQP2, AREG, ARHGAP25, ARHGAP30, ARID5B, ARMH1, ARPC1B, ARV1, ATP2A3, ATP5MC1, AXL, B3GALT4, BHLHE40, BIN1, BIRC5, BLVRB, BTG3, BUB1B, BZW2, C16orf54, C1QA, C1QC, C1orf162, C3AR1, C5AR1, CA1, CA2, CA3, CAPG, CATSPER1, CBFB, CCDC169, CCL1, CCL17, CCL2, CCL23, CCL3, CCL3L1, CCL4, CCNA1, CCNA2, CCNB2, CCND1, CD14, CD276, CD300A, CD300LF, CD33, CD38, CD44, CD52, CD69, CD9, CDC20, CDC42EP3, CDC45, CDC6, CDCA2, CDCA3, CDCA5, CDCP1, CDK1, CDKN3, CELA2A, CELA2B, CENPF, CENPH, CENPK, CENPM, CENPU, CENPW, CENPX, CFP, CHI3L2, CHMP2B, CHTF18, CITED1, CKAP2L, CKS1B, CKS2, CLC, CLCN4, CLU, CMTM5, CNOT10, COCH, COQ2, CORO1A, CPOX, CR1L, CSF1, CSF2, CST7, CSTPP1, CTNNAL1, CTSC, CXCL8, CXCR4, CYBA, CYP1B1, CYTIP, DAB2, DAPK1, DDX39A, DEGS2, DENND1C, DEPDC1B, DERL3, DHFR, DNAJA4, DNAJC9, DNMT1, DSN1, DTL, DTYMK, DUOX2, DUOXA2, DUSP6, ECM1, ENPP5, EPB42, EPHB6, ESCO2, ESPN, ETHE1, EVI2A, EVI2B, EXO1, F2RL2, FAM178B, FANCA, FANCI, FARSB, FCER1A, FCGR2B, FCRLA, FECH, FEN1, FPR1, FTH1, FYB1, GAL, GBE1, GBP5, GCLM, GCNT1, GFI1B, GGH, GINS2, GMNN, GNG8, GOLPH3, GP6, GPNMB, GPR183, GPR65, GRAMD2B, GSN, GYPA, GYPB, GYPE, GZMB, H2AC14, H2AZ1, H4C3, HAUS8, HAVCR2, HBD, HBG2, HDC, HEBP1, HES6, HEY1, HGD, HIGD1A, HJURP, HLA-DMB, HMBS, HMGB2, HPCAL1, HPGDS, HPRT1, HSH2D, HSP90AA1, HSPA1A, HSPA1B, HSPD1, HYAL3, IDH2, IFI27, IGFBP4, IGFBP5, IL17RB, IL1B, IL1RN, IL2RA, IL2RG, IL33R, IL3RA, IL7R, ISOC1, ITGB2, ITGB7, JAML, KCNAB2, KCNH2, KIF20A, KIF22, KIF2C, KIFC1, KLF1, KLHL18, LAT2, LCP1, LGALS1, LIG1, LILRA2, LPAR6, LPXN, LSP1, LTB, LYRM7, LYZ, MAD2L1, MBOAT2, MCM10, MCM2, MCM4, MCM5, MCM7, MDH1, MED8, MIMS2, MMP19, MND1, MPZL2, MRC1, MRM1, MYO1D, MYO1G, MZT1, NAALADL1, NAPRT, NCR3, NQO1, NTS, NUP35, OAT, OR14L1, ORC6, P2RX1, P2RY8, PADI4, PBK, PCLAF, PDHA1, PDLIM4, PECAM1, PF4, PHLDA1, PHLDA2, PINLYP, PITHD1, PKMYT1, PLA2G7, PLAUR, PLEK, PLP2, PLPP1, PLPP4, PNMT, POLD1, POLE2, PORCN, PPBP, PPFIBP1, PPP1R18, PRC1, PRDX2, PRPS1, PRR13, PRR9, PRRT1, PTMS, PTPN1, PTPN22, PTPRE, PTTG1, PYCARD, PYCR1, RAB27B, RAB31, RAB33A, RAB37, RAD23A, RAD51AP1, RAMP1, RAN, RCAN1, RCSD1, REXO2, RFC3, RFC4, RGS14, RGS18, RHAG, RHCE, RHD, RHOH, RIC8A, RIDA, RIPOR2, RMDN3, RNASET2, ROGDI, RPA2, RPA3, RPS6KL1, RRM1, RRM2, RUMY1, RUMY2, S100A10, S100A8, SACK1D, SASH3, SCPEP1, SDC2, SEPTIN10, SEPTIN5, SERPINB8, SERPINE1, SH2D2A, SH3GLB1, SIGLEC12, SIGLEC6, SKA3, SKP2, SLA, SLA2, SLC16A3, SLC1A5, SLC20A1, SLC22A17, SLC25A37, SLC29A1, SLC37A2, SLC37A4, SLC39A8, SLC4A1, SLC66A3, SLC7A8, SMC4, SMIM3, SNX20, SPAG5, SPC24, SPC25, SPINK4, SPINT1, SPOCK1, SPP1, SPR, SPTAN1, SPTB, SRA1, SRGN, SRI, SSH2, ST6GAL1, STAP1, STAT4, STMN1, SYTL3, TAC3, TBC1D10C, TBXAS1, TFRC, TGFBR3L, THBS1, TIMP3, TK1, TM4SF1, TMEM14B, TMEM14C, TMEM150A, TMEM158, TMEM164, TMEM179B, TMSB10, TMX4, TNFRSF18, TNFRSF4, TNFSF10, TNNT1, TPM4, TPX2, TRAF3IP3, TRIM10, TRIM15, TRIP13, TROAP, TRPV2, TTC27, TUBA1B, TUBB4B, TYMS, TYROBP, UBAC1, UBASH3B, UBE2C, UBE2T, UNG, UROS, VAMP4, VAMP5, VASH1, VEPH1, VIM, VSIR, WDHD1, WDR4, WDR76, XK, YES1, ZYX
Column: Table_5.XLSX-CD36_DEGs-Gene_name
Caption: and 282 genes were down- and up-regulated by SRA knockdown, respectively (Figure 5 and **Supplementary Table S5**)  Click here for additional data file

Genes (496): ABCA3, ABCA8, ABCC5, ABRAXAS1, ACADSB, ACE, ACHE, ACP5, ACTG1, ADAM19, ADAMTS3, ADCK5, AFP, AHSP, AIM2, AK1, AK4, AKAP12, ALAS2, ALDH1A2, ALDH6A1, ALKBH8, ANKRD55, ANKRD9, ANTXR2, AP1M1, APLNR, APOA2, APOL3, AQP1, AQP10, ARHGAP24, ARHGAP25, ARHGAP6, ARHGEF2, ARID5B, ARL15, ARRDC4, ASAH1, ASIC4, ATP2A1, ATP2A3, AXL, BACH2, BATF, BHLHE40, BMX, BPGM, BTBD3, C12orf76, C17orf58, C21orf91, C3AR1, C4orf46, CA1, CALB1, CAPRIN2, CATSPER1, CAVIN1, CBFA2T3, CBFB, CCDC136, CCDC169, CCL2, CCND1, CCNE1, CCR7, CCRL2, CD276, CD3D, CD44, CD53, CD69, CDCP1, CDKN2D, CEP250, CEP68, CFDP1, CHML, CHPF2, CHST2, CKMT1B, CLEC2B, CMPK2, CNN1, CNOT10, COL1A2, COMMD1, COMT, COPB1, CORO1A, COTL1, CPD, CPOX, CPVL, CREB3L1, CREM, CRPPA, CRYM, CSRNP1, CSTPP1, CTSC, CTSL, CXCL2, CXCL3, CXCL8, CYP2F1, DAPK1, DDIT4, DGKG, DHRS9, DLGAP4, DLX2, DNAJB2, DNAJB5, DNALI1, DYNC1H1, DYNLT2B, ECE1, ECH1, ECM1, EFNA1, EGR1, EHD2, ELK1, ENDOD1, ENO2, ENO3, EPAS1, EPB42, EPHA1, EPHB6, EPHX2, ERAP1, ERBB3, ERO1B, ESPN, ESR2, ESRRB, ETV1, EZH1, F2RL3, F8, FADS2, FAM178B, FAM216A, FAM234B, FAM3C, FAM43A, FAXDC2, FBXO4, FBXW11, FCHSD2, FECH, FKBPL, FLNA, FOLR1, FOS, FOSL1, FOXD3, FOXH1, FTH1, GAB3, GABRG3, GAD1, GALC, GALNT1, GALNT6, GAR1, GAS2L1, GAS6, GBE1, GCAT, GDF15, GDF2, GLIPR2, GLOD5, GMDS, GNG12, GNPNAT1, GNS, GPNMB, GPR146, GPR183, GPR3, GRAMD2B, GRIP1, GUK1, GYG2, GYPA, GYPB, GYPE, H2AC13, H2AC14, H2BC26, H3C10, H4C5, HAGH, HAMP, HAUS4, HBQ1, HCN3, HEMGN, HEPACAM2, HEY1, HK1, HK2, HLA-E, HLTF, HMBS, HNMT, HNRNPAB, HPCAL1, HSD17B8, HSDL1, HSF4, ICAM1, ID1, ID2, IGF1, IGFBP4, IL1RN, IMMP2L, INAFM1, INHA, INPP1, IPO4, ISG20, ISOC1, ITGA5, ITGB5, ITPR1, JUN, KBTBD6, KHK, KIAA0040, KIAA0513, KIF2A, KIF5A, KLC4, KLHL24, KLRG1, KRT18, KRT8, L3MBTL1, LAMP2, LBH, LCP2, LETM2, LGALS1, LGALS3BP, LIN7B, LMBRD2, LONRF3, LPAR5, LRP12, LY6E, MACROD1, MAN2A2, MAP1B, MARCHF2, MARCHF3, MBNL2, MCAM, MCF2L2, MCL1, MDGA1, MDH1, MEF2C, MET, MRAP2, MRPL1, MTERF2, MTURN, MUC1, MUC12, MUC3A, MXD3, MYCL, MYL4, MYO1D, MYO3B, NAB2, NAPRT, NARF, NEMP2, NHSL3, NIPAL3, NMNAT1, NQO1, NR4A1, NSA2, NT5DC4, NT5M, NUP54, NXF2, OBSL1, OR8G3, OSBPL5, OSTC, OXSR1, P2RX1, PAEP, PAGE4, PCDH9, PCED1A, PCMTD2, PDGFA, PDZK1IP1, PEMT, PER1, PHF7, PHLDA1, PHLDA2, PIGV, PIK3IP1, PKLR, PKM, PLAGL1, PLAU, PMP22, POLR2K, POLR3G, PORCN, PPARA, PPM1N, PPOX, PPP1R18, PPP1R2, PPP1R2B, PPP1R3E, PRF1, PRKCA, PROCR, PRR9, PRRT1, PRSS8, PRXL2A, PSMB9, PSPC1, PTGFRN, PTHLH, PTPN1, PTPN7, PUSL1, QTRT2, RAB31, RAB7B, RABEP2, RAMP1, RAP2B, RAPGEF2, RARA, RAVER1, RBP5, RDH10, RDM1, REEP4, REEP6, RHCE, RIMOC1, RNF144A, RNF213, RPL5, RPP40, RSAD2, RSL1D1, S100A10, S1PR1, SCIN, SCOC, SELENBP1, SELENOI, SELENOP, SERPINB9, SERPINE1, SERPINF1, SERPINH1, SERTAD1, SH2D1B, SH3BGRL3, SIAE, SIRT3, SLC11A2, SLC22A4, SLC25A21, SLC25A37, SLC29A1, SLC2A14, SLC2A3, SLC35F2, SLC36A1, SLC38A12, SLC38A2, SLC39A11, SLC39A8, SLC48A1, SLC66A3, SLC6A9, SLC7A7, SLCO2B1, SLCO4A1, SMIM1, SMIM10, SMOX, SNPH, SORBS3, SORD, SP6, SPATS2L, SPINT1, SPRR2D, SPRY4, SRA1, SRSF4, ST6GAL1, ST7, STAR, STC1, STXBP5, STYX, SYBU, TAL1, TARS3, TCP11L2, TENT5C, TF, TFRC, TGM1, THBS1, TIMP1, TLCD3A, TMEM116, TMEM143, TMEM14B, TMEM150A, TMEM156, TMEM158, TMEM179B, TMEM187, TMEM201, TMEM209, TMEM9, TMPRSS4, TMT1A, TMX4, TNFAIP8, TNFRSF10B, TNFRSF12A, TNFRSF1A, TNFRSF1B, TNFRSF21, TNFRSF8, TNFSF13B, TPK1, TPM4, TRAPPC6A, TRIB1, TRIM58, TSC22D1, TSPAN32, TSPAN5, TTC32, TUBAL3, TUBB3, TXNDC2, TXNIP, UAP1, UBASH3A, UBE2G1, UBE2H, UBE2L6, UBE2Q2, UBXN8, UHRF1, UNK, UROS, VAMP4, VASP, VEPH1, VGF, VIM, VWDE, WIPF3, XK, YES1, YPEL3, YPEL5, YRDC, YTHDC2, ZFTRAF1, ZNF33B, ZNF385A, ZNF467, ZNF587B, ZYX
Column: Table_2.XLSX-K562_DEGs-Ensembl_ID
Caption: and 353 genes were down- and up-regulated by SRA knockdown, respectively (Figure 2 and **Supplementary Table S2**)  Click here for additional data file

Genes (498): ABCA3, ABCA8, ABCC5, ABRAXAS1, ACADSB, ACE, ACHE, ACP5, ACTG1, ADAM19, ADAMTS3, ADCK5, AFP, AHSP, AIM2, AK1, AK4, AKAP12, ALAS2, ALDH1A2, ALDH6A1, ALKBH8, ANKRD55, ANKRD9, ANTXR2, AP1M1, APLNR, APOA2, APOL3, AQP1, AQP10, ARHGAP24, ARHGAP25, ARHGAP6, ARHGEF2, ARID5B, ARL15, ARRDC4, ASAH1, ASIC4, ATP2A1, ATP2A3, AXL, BACH2, BATF, BHLHE40, BMX, BPGM, BTBD3, C12orf76, C17orf58, C21orf91, C3AR1, C4orf46, CA1, CALB1, CAPRIN2, CATSPER1, CAVIN1, CBFA2T3, CBFB, CCDC136, CCDC169, CCL2, CCND1, CCNE1, CCR7, CCRL2, CD276, CD3D, CD44, CD53, CD69, CDCP1, CDKN2D, CEP250, CEP68, CFDP1, CHML, CHPF2, CHST2, CKMT1B, CLEC2B, CMPK2, CNN1, CNOT10, COL1A2, COMMD1, COMT, COPB1, CORO1A, COTL1, CPD, CPOX, CPVL, CREB3L1, CREM, CRPPA, CRYM, CSRNP1, CSTPP1, CTSC, CTSL, CXCL2, CXCL3, CXCL8, CYP2F1, DAPK1, DDIT4, DGKG, DHRS9, DLGAP4, DLX2, DNAJB2, DNAJB5, DNALI1, DYNC1H1, DYNLT2B, ECE1, ECH1, ECM1, EFNA1, EGR1, EHD2, ELK1, ENDOD1, ENO2, ENO3, EPAS1, EPB42, EPHA1, EPHB6, EPHX2, ERAP1, ERBB3, ERO1B, ESPN, ESR2, ESRRB, ETV1, EZH1, F2RL3, F8, FADS2, FAM178B, FAM216A, FAM234B, FAM3C, FAM43A, FAXDC2, FBXO4, FBXW11, FCHSD2, FECH, FKBPL, FLNA, FOLR1, FOS, FOSL1, FOXD3, FOXH1, FTH1, GAB3, GABRG3, GAD1, GALC, GALNT1, GALNT6, GAR1, GAS2L1, GAS6, GBE1, GCAT, GDF15, GDF2, GLIPR2, GLOD5, GMDS, GNG12, GNPNAT1, GNS, GPNMB, GPR146, GPR183, GPR3, GRAMD2B, GRIP1, GUK1, GYG2, GYPA, GYPB, GYPE, H2AC13, H2AC14, H2BC26, H3C10, H4C5, HAGH, HAMP, HAUS4, HBQ1, HCN3, HEMGN, HEPACAM2, HEY1, HK1, HK2, HLA-E, HLTF, HMBS, HNMT, HNRNPAB, HPCAL1, HSD17B8, HSDL1, HSF4, ICAM1, ID1, ID2, IGF1, IGFBP4, IL1RN, IMMP2L, INAFM1, INHA, INPP1, IPO4, ISG20, ISOC1, ITGA5, ITGB5, ITPR1, JUN, KBTBD6, KHK, KIAA0040, KIAA0513, KIF2A, KIF5A, KLC4, KLHL24, KLRG1, KRT18, KRT8, L3MBTL1, LAMP2, LBH, LCP2, LETM2, LGALS1, LGALS3BP, LIN7B, LMBRD2, LONRF3, LPAR5, LRP12, LY6E, MACROD1, MAN2A2, MAP1B, MARCHF2, MARCHF3, MBNL2, MCAM, MCF2L2, MCL1, MDGA1, MDH1, MEF2C, MET, MRAP2, MRPL1, MTERF2, MTURN, MUC1, MUC12, MUC3A, MXD3, MYCL, MYL4, MYO1D, MYO3B, NAB2, NAPRT, NARF, NCOR2, NEMP2, NHSL3, NIPAL3, NMNAT1, NQO1, NR4A1, NSA2, NT5DC4, NT5M, NUP54, NXF2, OBSL1, OR8G3, OSBPL5, OSTC, OXSR1, P2RX1, PAEP, PAGE4, PCDH9, PCED1A, PCMTD2, PDGFA, PDZK1IP1, PEMT, PER1, PHF7, PHLDA1, PHLDA2, PIGV, PIK3IP1, PKLR, PKM, PLAGL1, PLAU, PMP22, POLR2K, POLR3G, PORCN, PPARA, PPM1N, PPOX, PPP1R18, PPP1R2, PPP1R2B, PPP1R3E, PRF1, PRKCA, PROCR, PRR9, PRRT1, PRSS8, PRXL2A, PSMB9, PSPC1, PTGFRN, PTHLH, PTPN1, PTPN7, PUSL1, QTRT2, RAB31, RAB7B, RABEP2, RAMP1, RAP2B, RAPGEF2, RARA, RAVER1, RBP5, RDH10, RDM1, REEP4, REEP6, RHCE, RIMOC1, RNF144A, RNF213, RPL5, RPP40, RRM2, RSAD2, RSL1D1, S100A10, S1PR1, SCIN, SCOC, SELENBP1, SELENOI, SELENOP, SERPINB9, SERPINE1, SERPINF1, SERPINH1, SERTAD1, SH2D1B, SH3BGRL3, SIAE, SIRT3, SLC11A2, SLC22A4, SLC25A21, SLC25A37, SLC29A1, SLC2A14, SLC2A3, SLC35F2, SLC36A1, SLC38A12, SLC38A2, SLC39A11, SLC39A8, SLC48A1, SLC66A3, SLC6A9, SLC7A7, SLCO2B1, SLCO4A1, SMIM1, SMIM10, SMOX, SNPH, SORBS3, SORD, SP6, SPATS2L, SPINT1, SPRR2D, SPRY4, SRA1, SRSF4, ST6GAL1, ST7, STAR, STC1, STXBP5, STYX, SYBU, TAL1, TARS3, TCP11L2, TENT5C, TF, TFRC, TGM1, THBS1, TIMP1, TLCD3A, TMEM116, TMEM143, TMEM14B, TMEM150A, TMEM156, TMEM158, TMEM179B, TMEM187, TMEM201, TMEM209, TMEM9, TMPRSS4, TMT1A, TMX4, TNFAIP8, TNFRSF10B, TNFRSF12A, TNFRSF1A, TNFRSF1B, TNFRSF21, TNFRSF8, TNFSF13B, TPK1, TPM4, TRAPPC6A, TRIB1, TRIM58, TSC22D1, TSPAN32, TSPAN5, TTC32, TUBAL3, TUBB3, TXNDC2, TXNIP, UAP1, UBASH3A, UBE2G1, UBE2H, UBE2L6, UBE2Q2, UBXN8, UHRF1, UNK, UROS, VAMP4, VASP, VEPH1, VGF, VIM, VWDE, WIPF3, XK, YES1, YPEL3, YPEL5, YRDC, YTHDC2, ZFTRAF1, ZNF33B, ZNF385A, ZNF467, ZNF587B, ZYX
Column: Table_2.XLSX-K562_DEGs-Gene_name
Caption: and 353 genes were down- and up-regulated by SRA knockdown, respectively (Figure 2 and **Supplementary Table S2**)  Click here for additional data file

Paper: PMC7431964
